Gene lists read by software from the paper's tables and supplementary files (Rummagene). Names were converted to human gene symbols, whatever the organism studied; row order is not kept.

Genes (94): PIGR, ICAM2, FUCA1, BNC2, C3, SOD3, APOA2, COMP, FBLN1, ICOSLG, LGALS3BP, PCYOX1, KLKB1, F9, FCGR3A, CHL1, SERPINC1, ITIH1, ADIPOQ, HP, HSPG2, TTR, CDHR2, SERPINA10, VNN1, C8B, APCS, APOC3, C7, APOL1, FGFR4, ICAM1, CD163, GPX3, C4BPA, CFHR3, AOC3, GC, CTSD, CCIN, FCGR2A, C9, NRP1, TNXB, VASN, SERPIND1, APOF, COLEC10, C8G, SFTPB, F7, SERPINA3, VCAM1, ITIH2, HPR, PLTP, C6, LUM, SVEP1, NCAM1, APOA4, ORM1, APMAP, ANPEP, CNTN1, EFEMP1, C8A, CDH5, CDH1, QSOX1, ORM2, F5, SELL, CFI, LRG1, HPX, SLC2A1, MCAM, MMRN2, H4C1, F2, APOC1, CSF1R, PROC, C1QB, COLEC11, PCSK9, ALDOB, CFHR1, C1QC, C1QA, CFB, C4BPB, RBP4
Column: 12879_2025_12298_MOESM1_ESM.xlsx-different-Genes

Genes (373): TFRC, MST1, GOLM1, RAP1B, COMP, SOD3, POSTN, SPP2, PLG, VWF, SERPINA3, ITIH4, TIMP1, FCGBP, TAGLN2, MASP1, APOB, PSMA2, SELL, APOA2, CPN2, MASP2, ITGB3, DNAAF1, C5, RAC2, APOC2, CDH5, LRG1, FGL1, IGFBP2, TALDO1, CPN1, SVEP1, MYL6, PRG4, KNG1, FCGR3A, HBA1, KRT10, IL1RAP, PRDX2, CRP, FAM237B, CFB, AFM, USP29, SELENBP1, PROC, PTGDS, SERPINA7, ITLN1, C4BPB, COLEC10, HYI, CA2, MCAM, PRSS3, HBG2, GPI, FGG, HP, AZGP1, S100A11, APOC3, ENO1, RNH1, A2M, SERPINA1, PSME1, ALB, PTPRG, PROS1, GGH, SERPINA6, BCHE, HYDIN, PRDX5, PPIA, VCL, PRDX6, CNN2, PFN1, PPBP, IGFBP6, NCAM1, LYZ, ANXA5, CTSD, MYL12B, C4BPA, SPARCL1, ENPP2, H2BC12, CFI, PCYOX1, FBLN5, ATRN, CETP, S100A4, S100P, F12, C3, CAT, IGFALS, FUCA1, PGK1, S100A6, APMAP, MBL2, ALDH1A1, SERPIND1, SLC6A1, LCN2, KRT80, CDC5L, FLNA, COL6A3, FCGR2A, BLVRB, ICAM1, SPARC, EEF1A1, C2, C1QB, APOA1, ACTN1, COLEC11, HRG, PNP, PGD, C8G, C1QC, CNTN1, CST3, APOH, SMG8, CD5L, ADIPOQ, CORO1A, AOC3, GP1BA, C1R, PLXDC2, HPR, LDHB, S100A9, ECM1, DMRT2, SERPINF1, FN1, LYVE1, HGFAC, TUBB, TUBA4A, PGLYRP2, C4B, DPY19L4, S100A8, THBS1, HSPG2, PEPD, CHL1, HSPA8, ALDOA, CD163, KRT2, IGLL1, MPO, FGA, GC, ABCA1, MRC1, MMRN2, TUBB1, ITIH3, LDHA, F13A1, SERPINF2, HSPA1A, LGALS3BP, H4C1, SERPINA5, IGFBP3, NRP1, MYH9, SERPINA10, HPX, FAM161B, VCAM1, C6, HBB, GSTO1, CPB2, TTR, ARHGDIB, SAA2, KRT9, AMBP, SERPINC1, RAB10, PF4, ORM2, LOC102724971, ITGA2B, CRTAC1, MMRN1, GAPDH, FAH, SHBG, PI16, CNDP1, SLC4A1, RAP2B, APOE, TNXB, SAA1, ACTB, PSMB2, PHF10, STOM, CD14, APOA4, SERPINA11, PRSS1, JCHAIN, BNC2, TPI1, SAA4, CFHR1, KLKB1, ANXA3, PGAM1, CALM1, C1QA, BTD, AHSG, LBP, C4A, SERPINA4, UBB, TF, TPM4, ACTG2, CFD, PLEK, APOD, GPLD1, SOD2, CFL1, RAB11A, LCP1, MSN, AGT, FGFR4, TKT, TLN1, PDIA3, CD44, LPA, PIGR, VNN1, CALR, A1BG, PLTP, AHSP, C8B, FGB, F11, SERPING1, MYL9, VTN, CSF1R, APOC1, C1RL, C7, FERMT3, C1S, PZP, COL18A1, HBD, LTF, GSTP1, ANXA6, IGLL5, ICAM2, PON3, CFHR3, DBH, F9, LCAT, HSP90AA1, FETUB, PKM, ANPEP, CCIN, TGFBI, MMP2, SERPINB1, F2, CLEC3B, C9, YWHAZ, ICOSLG, ITIH1, ALDOB, FCN2, C8A, SH3BGRL3, TMSB4X, QSOX1, TUBA1B, APOM, SFTPB, APOC4, GSN, HABP2, MAN1A1, ATP5F1A, RBP4, H3C1, TNC, HSPA5, ST3GAL6, APOF, ATP10A, EFEMP1, BLTP2, F13B, FBLN1, LOC102723407, CLIC1, APCS, CAP1, AFP, VASP, B2M, ATXN1, OAF, KRT1, LAMP2, ITIH2, CP, WDR1, VCP, CDH1, ORM1, PNPLA8, CLU, FCN3, CDC42, SELENOP, LTA4H, CDHR2, APOL1, CFH, LUM, PROZ, PON1, F10, HSP90B1, VASN, F5, TPM3, SLC2A1, NDST3, YWHAE, PCSK9, ANXA1, F7, CA1, HLA-A, GPX3
Column: 12879_2025_12298_MOESM1_ESM.xlsx-complete-Genes

Paper: PMC12801488
